Paper: PMC13774282
Source: Rummagene, which extracts columns of genes from supplementary tables. Genes are given as human symbols even where the study used another organism, and not in the table's order.

Column: v1.xml-Table_2-Gene
Genes (16): MLH1 NTRK1 KRAS MSH2 ALK PIK3CA BRAF PMS2 MSH6 EGFR AKT1 FGFR2 ERBB2 GNAS MET PDGFRA
